Gene lists read by software from the paper's tables and supplementary files (Rummagene). Names were converted to human gene symbols, whatever the organism studied; row order is not kept.

Genes (10): PARP4, KSR2, RER1, HMGCL, COL4A6, VHL, KPNA7, MSX2, SCN10A, KIFC1
Column: 12935_2021_Article_2386.nxml--Gene
Caption: We examined 0.18/Mb in somatic mutation in whole tumor genome. According to Tables1 and **2**  Genetic surveillance assays were performed based on tissue sampleCOL4A6HMGCLKIFC1KPNA7KSR2MSX2PARP4RER1SCN10AVHL

Paper: PMC8684656
